Paper: PMC8997344
Gene lists read by software from the paper's tables and supplementary files (Rummagene). Names were converted to human gene symbols, whatever the organism studied; row order is not kept.

Column: supp_gr.276069.121_Supplemental_Tables.xlsx-Supplemental__Table__S4-Unnamed_9
Caption: Supplemental Material
Genes (5): TAS2R39, SORL1, CSF1R, TREM2, EXOC3L4
